Gene lists read by software from the paper's tables and supplementary files (Rummagene). Names were converted to human gene symbols, whatever the organism studied; row order is not kept.

Genes (10): CYP19A1, IL12RB2, MGST1, MGST2, MMP2, PPARA, PPARG, PTGER3, PTGES, TBXAS1
Column: v1.xml-Table_3-Gene

Paper: PMC5296402
